Gene lists read by software from the paper's tables and supplementary files (Rummagene). Names were converted to human gene symbols, whatever the organism studied; row order is not kept.

Genes (6): KLF4 KRT18 POU5F1 SOX17 SOX2 THY1
Column: AN20758251-27-056.nxml--Antibodies
Caption: **Table 1**  List of the antibodies used in the studySSEA1OCT4SOX2KLF4β-III- tubulinNestinα-SMACD90KRT18SOX17

Paper: PMC4717250
